Source: Rummagene, which extracts columns of genes from supplementary tables. Genes are given as human symbols even where the study used another organism, and not in the table's order.

Genes (6): CCL5, FCGR1A, HPRT1, IL6, STAT1, TLR4
Column: pone.0222753.s005.docx-0-Genes
Caption: PCR was performed with the Bio-Rad CFX-96 Real-Time System. Primer sequences are listed in **S1 Table**  Primers for qPCR.(DOCX)  Click here for additional data file

Paper: PMC6750887
